Gene lists read by software from the paper's tables and supplementary files (Rummagene). Names were converted to human gene symbols, whatever the organism studied; row order is not kept.

Genes (9): SFTPB, FLNA, TBX4, NKX2-1, SFTPC, COPA, CSF2RA, ABCA3, CSF2RB
Column: 40272_2023_Article_603.nxml--Gene
Caption: testing can identify disease-causing mutations, thus reducing the need for invasive diagnostic procedures (Table **2**)  Overview of genes involved in chILDSurfactant protein disordersSFTPBSFTPCABCA3Pulmonary alveolar proteinosisCSF2RACSF2RBMARSGeneral disordersCOPANKX2-1FLNATBX4

Paper: PMC10770003
